Gene lists read by software from the paper's tables and supplementary files (Rummagene). Names were converted to human gene symbols, whatever the organism studied; row order is not kept.

Genes (33): CXCL5, CCL26, CXCL1, CCL25, CCL7, IL4, CCL20, CCL11, CXCL9, CCL17, CCL23, CCL15, CXCL6, CCL2, CXCL10, CCL3, CCL1, MIF, CX3CL1, CXCL12, CCL8, CCL13, CXCL13, IL6, CCL27, CCL22, CXCL2, IL2, CXCL16, CXCL11, CCL19, CCL24, IL10
Column: tvst-9-7-27.nxml--Unnamed_0
Caption: with a factor of 0.1 to 1.0 of the LLOQ led to similar results (**Table 3**)  Statistical Outcomes After Comparison of the Cytokine Concentrations Within the AH in MH and ERM With Substitution of OOR Data With Half of the LLOQCytokineCL21CXCL13CCL27CXCL5CCL11CCL24CCL26CX3CL1CXCL6GM-CSFCXCL1CXCL2CCL1IFN-γIL-1βIL-2IL-4IL-6IL-8 /CXCL8IL-10IL-16CXCL10CXCL11CCL2CCL8CCL7CCL13CCL22MIFMIG/CXCL9CCL3CCL15CCL20CCL19CCL23CXCL16CXCL12CCL17CCL25TNF-αTGF-β1TGF-β2TGF-β3No. of significant results with NO correctionWITH Holm correction

Paper: PMC7414671
